Paper: PMC10326266
Gene lists read by software from the paper's tables and supplementary files (Rummagene). Names were converted to human gene symbols, whatever the organism studied; row order is not kept.

Column: main.pdf-1-Unnamed_0
Genes (8): HDAC1, HDAC2, HDAC3, HDAC4, HDAC5, HDAC7, HDAC8, HDAC9
